Paper: PMC10559070
Gene lists read by software from the paper's tables and supplementary files (Rummagene). Names were converted to human gene symbols, whatever the organism studied; row order is not kept.

Column: main.nxml--Gene_name
Caption: 2. The pathways in which these genes are located are shown in the table (**Table 3**)  The pathways in which 7 genes are locatedCLEC5ACLEC2BAZU1CTSHCFDHLA-DRB4PRTN3
Genes (7): ATF5, AZU1, CD69, CTSH, GAPDH, HLA-DRB4, OAT

Column: main.nxml--Gene_Symbol
Caption: 2. The pathways in which these genes are located are shown in the table (**Table 3**)  The pathways in which 7 genes are locatedCLEC5ACLEC2BAZU1CTSHCFDHLA-DRB4PRTN3
Genes (7): AZU1, CFD, CLEC2B, CLEC5A, CTSH, HLA-DRB4, PRTN3
